Source: Rummagene, which extracts columns of genes from supplementary tables. Genes are given as human symbols even where the study used another organism, and not in the table's order.

Genes (12): TRAF2, MAP3K5, JUN, XYLT2, MAPK8, IL1R1, MAP3K1, MAP2K7, GRB2, MAP2K2, MAP2K4, MAP2K3
Column: fgene-05-00012.nxml--Gene
Caption: Tables **3**  Top ranking genes in MAPK pathway (KEGG) by various centrality measuresMEKK1JNKASK1RasERKElk1p38GRB2MAPKAPKMKK7MEK2Raf1SOSMKPPTPMKK4Sap1aMKK3cJUNTNFRIL1RTRAF2TAK1

Paper: PMC3909879
